Paper: PMC6959991 (part 1 of 2)
Source: Rummagene, which extracts columns of genes from supplementary tables. Genes are given as human symbols even where the study used another organism, and not in the table's order.

Column: elife-49894-supp3.xlsx-Supplementary_File_3-Gene_Name_prey
Caption: and membrane protein US18 and natural killer cell cytotoxicity receptor 3 ligand 1 (NCR3LG1) (**Supplementary file 3**)  Validation of the interactome data from BioGRID, IntAct, Uniprot, MINT and Virus Mentha (Calderone et al., 2015; Chatr-Aryamontri et al., 2013; Licata et al., 2012; Orchard et al., 2014).Columns give details of the database(s) that included each interaction, the method used, and cell type employed. Interactome scores from the present study are shown in columns H-K. Column L shows whether a given interaction was validated in this interactome. A value of 1 indicates validation; 0 indicates detection of the interaction but failure to pass stringent scoring thresholds; ‘ND’ indicates the interaction was not detected by the interactome. Column M shows the ranked abundance of each human prey protein from Supplementary file 1C. Interactions that were not detected in this study included a number of prey proteins that could not be detected in HFFFs. Further details are given in the Materials and methods section
Genes (111): TMEM43, TRAM1, PSMB4, POLR2H, TAPBP, IL10RA, CSNK2B, CSNK2A1, CDC27, RUVBL2, STAT2, EGFR, PDIA2, POLR2C, UBR5, TRRAP, DDA1, ABI1, RUVBL1, POLR2I, HSPA5, CBR1, PSMB6, WDR26, MICB, PDIA4, TUBB, IPO4, EP400, POLR2D, POLR2J, PSMD2, HNRNPH3, ACTG2, DYNLL1, RPS17, SMARCB1, POLR2L, ITCH, POLR2M, DCAF1, DERL1, POLR2E, UBE2D1, SP100, DYNLL2, POLR2B, TRIM23, GDI2, KPNA3, PSMD3, FKBP10, POLR2K, ULBP2, MYO9A, TUBA1A, RAET1L, RB1, RPS27L, HNRNPH2, IFI16, NEFH, ATAD3A, MTA2, MNDA, ZMYND11, ACTA2, PML, RAB10, NUDT21, PSMD4, STAT3, ABI2, RAB1A, ACLY, CASP8, DDX28, PSMC6, UBC, DLG1, OGT, POLR2A, IRS4, USP54, PSMC4, TLN1, PSMA3, RAET1G, USP7, KAT5, PVR, RPS27, SART3, PYHIN1, TSC2, ATRX, ANAPC7, MCM3, POLR2G, CDC23, DDB1, RAN, HDAC1, PSME3, ACTL6A, HES1, TRIM5, TRAF6, TUBA1C, CDH1, DAXX

Column: elife-49894-supp5.xlsx-Supplementary_File_5B-Prey_Gene_Name
Caption: suggesting that these interactions may also occur via the TNFR c6 domain (Figure 4A, **Supplementary file 5B**)  Full data underlying the domain-domain association predictions.(A) HCMV proteins that contain each described Pfam domain. Links are given to additional information on each domain on the Pfam website. Overall 96 domains have been identified in HCMV proteins by Pfam, however only 10 domains were identified in two or more baits. Only this subset was examined to increase confidence in domain association predictions. (B) Subset of Supplementary file 2B illustrating individual protein-protein interactions that underpin data shown in Figure 4A
Genes (158): ERBB2, KLHL13, WDR6, NUP37, FBXO3, RBBP7, SEC23A, KLHL9, YWHAB, DDX28, SEC23B, EGFR, RAB6A, SH3GL2, WDR33, SIKE1, FBXW11, SMARCA4, AACS, ARHGEF1, UBE2V1, KLF4, CHD5, SF1, TNFRSF1A, MTREX, TBL1X, MYH7, MAEA, MICAL3, MBD3, NCR3LG1, MYH3, RBMXL1, UBE2N, PRRC2B, MTA3, RBM15, RAB4A, RAB12, GANAB, ARHGEF6, NACA, SAFB2, MYH7B, RBM14, RBM12B, STX8, BTRC, CHD2, SP1, ZNF276, MBD2, MTA2, VAMP2, MYO15B, DHX38, MYH1, BOLA2, ITPR1, CRKL, RANBP10, RAB6B, PRRC2C, RBM6, SLC7A1, STX12, SLX4, RAB21, TNFRSF10A, STRN3, ZNF106, RAB29, SLC12A4, STX6, RBMXL2, RBM27, CRK, FBXW7, ATP6V0A2, NCK2, WDR26, RAB3B, KLF3, MYH6, ARHGEF7, STRN, ITPR3, ERCC6, APLP2, CIAO1, UBE2S, RAB43, MICB, SLC12A9, KLF12, APP, ZCCHC8, AKAP8, STX16, NAGPA, MICALL1, RAB30, RANBP9, RBM15B, NCOR2, ZNF787, ZNF768, STX7, HNRNPU, VTI1A, SLTM, SLC12A6, TUT7, GID8, ZBTB7A, CHD4, YWHAG, MYH4, PATZ1, NCK1, VTI1B, RBM7, GATAD2B, VAMP7, MYH2, YWHAE, MICA, SP3, PRRC2A, YWHAZ, UBE2H, STRIP2, TNFRSF10D, ARHGEF17, RMND5A, RBM45, TBL1XR1, ARHGEF5, STRIP1, YWHAH, FGFR1OP2, MKLN1, SEC24A, TNFRSF10B, LMO7, YWHAQ, RBMX, HNRNPUL2, USP24, NCOR1, ITPR2, ANKRD13A, BTF3L4, ZNF326, PHF3, AKAP8L, MTA1

Column: elife-49894-supp7.xlsx-Supplementary_File_7A-Gene_Name
Caption: of 4 entities per enriched pathway. Full details of interacting proteins are given in **Supplementary file 7A-B**  Enrichment of functional pathways among proteins interacting with (A) ORFL147C, using DAVID software and a maximum p-value of 0.3; (B) ORFL147C, using the Reactome database and ≥4 entities per enriched pathway; (C) both HCMV and KSHV (Davis et al., 2015), using DAVID software and a maximum p-value of 0.05; (D) only HCMV as described in Figure 5C, using DAVID software and a maximum p-value of 0.01
Genes (10): PPP4R2, PTBP1, LSM8, CELF1, CNP, RBM7, MBNL1, RBM45, PYM1, RAVER1

Column: elife-49894-supp7.xlsx-Supplementary_File_7B-Gene_Name
Genes (6): RCC1, GTF2F1, NELFCD, GTF2E2, DDB2, NELFB

Column: elife-49894-supp7.xlsx-Supplementary_File_7C-Gene_Name
Genes (77): RPA1, RANBP10, RNMT, WWP1, USP24, IL6ST, CCDC86, CNOT12, RPS6KA1, UGGT2, RANBP9, POM121, BRD4, CNOT3, DCAF10, ATE1, CNOT1, DAXX, CTNNA1, RCN2, POLR2A, USP7, MKLN1, CNOT2, MAP2K2, TGFBR1, RMND5A, GID8, GANAB, POLR2D, CPSF2, UBR2, CREBBP, CNOT7, RPA2, CUL3, GPX8, WDR33, POLR2L, PPP2R2A, MYCBP2, LMO7, POLR2K, POLR2G, CPSF3, KCTD17, POLR2I, RNF41, RPS6KA2, RPS6KA3, WDR26, MAEA, CNOT6, GRB2, FKBP10, DNAJB11, PTPN11, WASF1, LIG3, ZER1, WWP2, CRK, RALA, SDF2L1, PPP2R2D, UBE3C, RAE1, POLR2H, NUP98, KLHL9, POLR2C, PRKCSH, EP300, FBXO11, HECTD3, PRKACA, PYM1

Column: elife-49894-supp7.xlsx-Supplementary_File_7D-Gene_Name
Genes (296): YWHAQ, SLC25A22, BRCC3, AQR, SNRPB2, HNRNPR, SRSF5, EXOSC6, LETM1, BCKDHA, NAE1, RABGAP1, STAG2, BCAS3, SH3GL1, MRPS15, ATP2B4, RAB6A, PSMB6, CUL4B, EXOSC10, YWHAB, SYNJ2BP, GIPC1, NEK6, GRSF1, UFD1, CCNK, PRPS2, PCCA, MYH3, MARK3, HMGCR, NCAPG, TBL1XR1, STRN4, CLPB, RHOT1, IDH3B, ARF5, GCAT, FAR1, ACOT9, MRPL16, PTDSS2, ACTBL2, LPCAT4, MRPS31, CHMP4B, OXA1L, GHITM, PGAM5, CSNK2A1, MIOS, NPLOC4, PC, DEK, HSPA13, KIF1B, PIK3C3, PFAS, NDUFS2, RBMS1, RBBP4, EXOC3, IGF2BP1, RPL10L, PFDN1, TKFC, GSK3B, MICOS13, CSNK1A1, ATL2, NCAPH, ZNF106, RARS2, TTN, UHRF1, TOP2B, MTHFD1L, NHP2, SPTBN2, SF1, ACTA2, SUCLG2, SLTM, MB21D2, TP53, EIF2AK4, RAVER1, ATP13A1, ATP2C1, SMARCB1, HEATR1, HERC1, CDH2, DHX30, CLIC4, PSME3, ARFIP2, PTDSS1, RBMX, RCC1, AK2, AHCTF1, S100A11, CSNK1E, WAPL, RAB21, VBP1, BOP1, KLK6, CHAF1B, NUSAP1, PI4KA, YWHAH, CTNNB1, SLC25A12, SRSF4, PIK3C2A, ELP2, ACADSB, RBM15, HSPA1L, YME1L1, DYNLL1, DIS3, HAX1, YWHAZ, RAF1, SRSF10, SERBP1, PFDN2, PLK1, NDUFS3, CDK8, RPL10, DYNC1I2, PDP1, SRSF9, HMGA2, TUBA3E, DDX39A, MAP3K4, CCT5, PTCD3, DICER1, DAP3, MSMO1, PDS5A, FAR2, TIMM8A, RHOT2, SAFB2, KIF1A, WDR6, ELOVL1, COX5A, HSPA6, LPGAT1, GEMIN4, MDN1, WDR12, ACSL4, ETFB, PDCD4, UPF3B, NCBP1, DERL1, WDR48, MBNL1, MAP4K4, SAFB, NMNAT1, MRPS35, PMPCB, ERCC6, NOP2, UBE2G2, RPL36, MOCS3, PRKRA, ABRAXAS2, SLC3A2, RBM25, SMARCA4, AKAP8, CNP, MRPL9, EPS15, REXO2, MCCC1, HNRNPUL2, RPL36AL, NOLC1, HDGF, EEF1A1, RBMXL2, ABI1, RALY, CEP55, SERINC1, PFDN5, NDUFA9, RAB29, NCAPD2, BAG3, IRAK1, NOP58, TOP2A, CYB5R1, FAF2, H1-10, ILF3, HSD17B11, ATAD3B, TIMM8B, NUP37, COQ8A, ACOT2, PFDN4, HSPD1, SIRT3, RRAS, CELF1, ACIN1, YWHAE, RPL19, TIMM13, MCCC2, MDC1, DSC2, MOV10, MRPS26, TK1, IDI1, GCSH, EED, TRIP13, EHD1, RPL27, MYO9A, AAAS, UBXN1, SPC24, CIAO1, MRPS22, RIOK3, MCMBP, PTBP1, RSL1D1, MRPS17, DMWD, ZFR, PA2G4, CPSF1, RBM14, COQ8B, MAP3K20, PCCB, NSUN5, SNX33, MYH1, ESYT2, NDUFA11, CRKL, KIF23, RABL3, BAX, PFDN6, PWP1, ZNF326, DGKE, DHX38, MYEF2, VPS4B, DCAF1, TIMELESS, VCP, AKAP8L, MYH4, PDRG1, SLC27A4, HNRNPU, DCAKD, YWHAG, ISYNA1, CKMT1A, RPL35A, GSK3A, NDUFA5, CLPX, OGT, NAXE, CYP51A1, HK2

Column: elife-49894-supp1.xlsx-Supplementary_File_1F-Gene
Caption: all other viral ORFs detected previously by proteomics (Figure 1 – Figure Supplement 1A, **Supplementary file 1A**)  Details of the interactome.(A) Relative abundance of all canonical and non-canonical viral proteins quantified in experiment whole cell lysate 3 (WCL3) from Weekes et al. (2014) and whole cell lysate series three from Fielding et al. (2017). Further details of the calculations employed are given in Figure 1—figure supplement 1A and the Materials and methods section. (B) Details of all 172 baits. Bait expression was verified by IB, MS or RT-qPCR (Figure 1—figure supplement 1B). (C) Relative abundance of all human proteins expressed in HFFFs, calculated as described in (A). The ‘rank’ column indicates the ranked average IBAQ abundance. The most abundant protein calculated by this method was ranked 1, and least abundant ranked 8129. (D) Coding sequences of all viral genes used in this study. A six base-pair linker region, a V5 tag then a stop codon directly followed each sequence (Key Resources Table). Codon usage was optimised for expression for US14, US17 and UL74. (E) Oligonucleotides and templates employed in the generation and RT-qPCR of each viral vector. (F) Oligonucleotides and templates employed in the generation and RT-qPCR of each human overexpression vector
Genes (11): LRFN3, GAPDH, NEDD4, NEDD4L, CELF1, CUL4A, NCK1, TRIM22, CNOT2, MBNL1, CNOT7

Column: elife-49894-supp2.xlsx-Supplementary_File_2B-Prey_Gene_Name
Caption: et al., 2009. Interactions passing these criteria are named ‘high confidence interacting proteins’ (HCIPs) (**Supplementary file 2B**)  Full interactome data.(A) Numbers of HCIPs per bait, excluding bait-bait interactions. (B) HCIPs for each bait (see Figure 1 and the Materials and methods section for details of the filtering employed, and the scores shown in this table). For baits solubilised in NP40, VHCIPs are shown in green. The ‘Prey IBAQ rank’ column shows the ranked IBAQ abundance from Supplementary file 1C, and gives an indication of how abundant each prey protein was in infected HFFFs. A range of ranks is shown where more than one isoform of a protein could be detected, in order to reflect data for all isoforms of that protein. Abundantly expressed prey may be more easily validated using IB with antibodies against an endogenous protein; less abundant proteins may require overexpression to enable detection. (C) All detected interacting proteins for each bait, without filtering
Genes (1971): TK1, SVEP1, SERPINC1, NOLC1, RNF213, RARS2, ADAM9, POLD1, FYCO1, TRIM27, SCAF11, TTYH3, SF1, FUT8, RAB29, B4GALT5, TMX1, RANBP9, ZFR, FBXW7, RBBP4, RFX5, TAOK3, SOD3, SLC20A2, PLPP1, ST7, FN1, AP3M2, HYCC1, SPATS2, PRSS22, CYB5R1, TTC27, SCAMP3, PIGG, HEXIM1, RNPC3, SCAMP1, NCBP1, VSIR, SFN, STX18, CLN3, PDP1, TBC1D22A, C19orf25, PLCD3, HECTD3, AP2A2, RRAS, SLC39A6, SH2D4A, RAB6B, VPS53, FCGRT, FZD7, UFM1, HTRA1, TMEM259, KRTDAP, RAB32, OXCT1, CAPNS2, PAXBP1, GBP1, GLOD4, POLR2E, CTNNBIP1, TNFAIP1, ATL2, FBXO3, LMBRD1, SNX1, TRAPPC8, MRPL18, MARCKSL1, HDGFL2, UBA6, SAAL1, ARPC1A, CSNK1A1, TMEM205, IVD, YOD1, CNIH4, TBCB, CCT5, ATP2C1, NOP53, GMEB1, HEATR5A, LNPEP, MTA3, DENND2B, VBP1, FASTKD4, CDC37, STRN4, UBE2S, RRS1, BCAP31, EFCAB14, RAVER1, MAPKAP1, MYBPC2, TKFC, CDC42BPA, LTBR, B2M, B4GALT3, COL18A1, MKLN1, SNX13, EDEM3, ACTR5, CNP, TMUB1, RBCK1, SLBP, F2, MMGT1, NT5DC2, ASAP2, CILP2, ZBTB10, P4HTM, NFKB2, CCT2, TJP2, ATR, YIF1B, BAIAP2, SIRT3, CEP76, ADGRA2, SPCS3, ADGRG1, RPS6KA2, NAPB, HDAC3, ATP7A, MDC1, NAPRT, SUCLG2, GULP1, EMSY, AKR1B15, FAT1, LRPAP1, C8orf33, OSMR, SLC7A1, COG6, SIRT5, NADSYN1, SLC25A46, UHRF1, BAX, UBAC1, FAF2, WDFY1, CDK9, SAFB2, STS, TMEM119, MIOS, MICAL3, MYL11, HDGF, SAYSD1, TSFM, MTCL2, UROD, DKC1, RBM45, EHBP1L1, ARHGAP35, TIMM8A, TGFBR1, BPIFB1, TCAF2, HEPHL1, NDE1, APOE, TMEM120A, POLR2I, TWF2, SGIP1, TSKU, PMPCB, CASZ1, ATP13A1, RCBTB2, POLR2H, NFKBIE, KYNU, PCDH18, DGCR8, NSUN5, DNAJB6, TNFRSF1A, TOR1B, RAB9A, XIAP, GPATCH11, PLXNA1, GID4, MICU1, ALDH1A1, RPL19, GOLPH3, NOC3L, PPOX, SLX4, SLC16A3, RPS6KA3, AUTS2, AKAP8L, DNAJC7, CST1, CIAO1, ECM1, USP4, SPRR3, MIB1, IFI35, UBE2N, APP, CD99, TCIRG1, GPS2, POM121C, P3H4, RBM42, KLHL30, TPST1, KDM1A, RMDN3, UBE2L3, FKBP5, ITGA2, FAM20B, NDUFA9, EPHA4, USP6NL, CEP250, HS2ST1, GNL3, DAXX, GOLGA4, ATP9B, ELOVL1, ZNF326, CAPZB, PTDSS1, FTSJ1, CYRIB, HRG, GRSF1, ADAR, ARMC6, PTPRA, USP24, PDS5A, TUBGCP6, MRPS7, HMBS, RBBP7, ERN1, TMEM245, HELZ2, KBTBD7, RDH13, CDC42EP3, ABHD14A, VSIG8, S100A2, MTHFD1L, PSMF1, VPS45, HIVEP1, TF, DNAJC16, TSPYL1, H2AX, RABGAP1, CASC3, LAMA5, EMC9, PANX1, ECI2, WIZ, ALDH4A1, CHD5, DCAF10, SIGMAR1, UBE2G2, LRRC8C, MCCC2, ITPRIPL2, NUP43, NT5DC1, TRPV2, GSK3B, SHC1, TMEM214, DDX28, GPATCH1, CAVIN3, WDR26, MAX, LOXL4, OGT, TNFRSF1B, OTUD4, LMBRD2, HLA-C, LGALS1, CCT4, PDGFRB, FBLIM1, BABAM1, MAN1B1, DNASE1L2, PA2G4, AP1AR, COX20, GATAD2A, IRF3, SERPINB1, NUDCD2, TMEM181, MYCBP2, SAMM50, PPM1B, MAP2K2, NRP1, AP1M1, CA6, SULT2B1, FGG, CCNYL1, SPRY4, NAT10, AP2A1, SERBP1, GOPC, NFKBIL1, LRRC8E, CHD3, TXNDC12, EPHX1, CCDC47, C4B, MYG1, PTCD3, NISCH, PPP1R8, OCLN, CTNNA1, UCHL3, HLA-F, HPSE, OSGEP, NAGPA, PPP2R2B, RNPEP, RRP15, KIF1B, MTCL1, SERPINB13, DPP8, POGLUT1, NUDCD1, DSG4, TAPBPL, DSC2, ACOT2, LUM, TOP2A, PPFIA1, NDUFS6, GIGYF1, YWHAB, PCDHGC3, NQO2, TNC, RHOT2, COG4, UBE2H, FAM219B, MYPN, EXOSC6, RIN1, SCP2, TNFSF9, DNAJC9, NACA, SMARCA4, FNDC3B, CZIB, RDH12, RAB12, CCS, YWHAH, INTS3, TPT1, TRIP12, CERS2, DNAJC6, HP, PATJ, LMNB2, YWHAQ, RBM27, ZNF106, CSNK2A2, EMC8, VTN, ERCC2, GGT7, GFM1, ZDHHC5, ENPP1, CIP2A, CHFR, SERPINA1, ZYG11B, ADAM10, CBS, LCN2, ACSL4, CNOT8, RPL10L, ERCC4, CD99L2, STRN, GET4, FBXL12, BCCIP, EEF2K, DHX30, GALNT7, CNOT9, ATP1B1, HACD1, KCTD17, RPAP2, SERINC1, RCC1, RNASEL, GSK3A, CNOT12, DOHH, GPSM1, STRIP2, RSF1, SCFD1, RSL1D1, AKT1S1, NHSL1, ABLIM1, GPX8, PPP1R11, FAM25A, HSPA9, NUBPL, HDAC1, DIP2B, MANF, ESYT2, LRP10, BCAS3, RUSF1, TRPV4, ASAP1, SELENBP1, OTUD7B, BCKDHA, SERPINB2, ACAD11, TMCO4, TWF1, INTS7, SRRM2, RNF13, SUMF2, SPTBN2, UTP20, FAM219A, ITM2B, FZD6, PPP2CA, TPM2, ACTBL2, SDC1, ADH1B, NFKBIB, CELF1, STX16, BAZ1B, VAMP7, IRGQ, MX1, MGAT1, CHRM2, COG3, SMPD4, NMD3, FTO, PLD1, COL14A1, NAXE, PITRM1, TMEM106B, PSMG2, SPRYD3, RABEPK, NOTCH2, DSG3, ANXA8L1, ADCY9, BMPR2, TGFBR2, ARL8B, TAP2, NDUFB10, NUP160, NDEL1, CUL1, FAR2, SGTA, LPGAT1, MYDGF, RTN3, RBM8A, RNF185, C9, SERPINB5, TPD52, PCF11, RICTOR, P3H1, ARHGEF17, EMC2, DDB1, ANKRD40, TBC1D23, ATP5MC2, MACROH2A1, MRPL41, THOC1, PPP4R3A, FKBP11, XPC, DAB2IP, NOSIP, SV2A, PFDN1, ESS2, FAHD2B, TNFRSF10D, KLF12, UPF3B, PTPRS, PON3, SHROOM3, MKI67, COL7A1, STRIP1, SELENOO, LSM8, DCBLD1, YES1, ILKAP, PFDN6, INTS1, NTMT1, SPAST, TFRC, ETFB, DDX27, GLRX3, STC2, VMA22, PRRC2C, PDCD11, AK5, TRMT1, FABP3, SLC12A6, BUB1, MRPL47, KLHL13, TYMP, PNISR, UBE2V1, TNFSF10, IGF2BP1, PHLDB2, HMGB3, FSD1, KLK6, TOM1L2, OSBPL3, FZR1, B4GALT1, TRAF7, MYH7, CHPF2, TCP11L1, VCP, NTAN1, DMWD, CELSR3, SPINT2, CRKL, NAPA, AACS, TANK, CHAF1B, PSAT1, SLC12A4, ACADSB, NDUFS3, EPHB4, MYO15B, METAP1, WWP1, CLEC3B, DKK3, UTP14A, SLC39A11, ATP6V0A1, PCCB, AHR, BOLA2, RABL3, CHD2, ACAA1, GPATCH8, KIAA0319L, NEFM, BTBD2, SMG1, STX7, GMPR2, PFDN5, PLCG2, S100A13, MICAL1, JPH2, NUP153, CHD4, GEMIN4, LARP7, COASY, DYNLL1, TAF4, NANS, ATG2B, PKN1, RAB43, C1orf122, TEX10, SEC63, PFDN4, NOP2, PIK3C2A, GTF3C1, BIRC6, MUCL1, EMC3, MB21D2, PRKRA, CDH1, NEDD4, WASF1, NFS1, CCDC9, HMOX1, BLVRB, NCCRP1, HABP4, FKBP7, ABHD12, TP53, MRPL38, PCMTD1, ACOT9, ACTA2, YWHAZ, C1S, SAFB, ZNF830, EFHD2, DAP3, IRF2BP1, CTNNB1, CCSER2, KLK13, FAM117B, LRRC8D, TXNIP, ARNT, ARHGEF11, ALOX12B, CPOX, FNDC3A, NHP2, WDR20, OXA1L, PPP4R2, HSPA6, CNOT6, YWHAG, PJA2, HMGCS1, UBASH3B, LCLAT1, ADAMTSL4, VPS33B, PEX3, ITFG1, NRP2, SLC25A12, PRIM2, GRB2, OGA, EXOC3, DNAJB4, COQ8B, EGFR, LGALS8, BCL7B, NEXN, CSNK1E, ULBP2, MGLL, STRN3, NGLY1, FAM8A1, FAM234B, MRPL13, MXRA7, TRIP13, SH3GL1, WAPL, TOP2B, DCAF5, IDH3B, NOS2, KLHL9, FAM53A, IGBP1, VPS33A, MAP1A, FBXO6, PSMB6, SP1, CLIC4, FAM120C, DOCK6, TXNDC9, PKD1, PPIE, HBD, LMCD1, NDUFA2, PSME3, PIN1, STX8, HSPA1B, ARL6IP5, CLU, SMARCB1, NEK6, COQ8A, PGLS, CARHSP1, RBM26, MBD2, CCT8, PAIP1, GCAT, POLR2C, MYH2, LRRC8A, SHROOM2, MAGT1, DIPK1A, SLC25A22, TTC7B, GLRX, STX6, ARFGEF1, DDX60, DNAJC5, DDX39A, STXBP3, MEST, MAN1A2, ELMO2, ILF3, SLC3A2, HECTD1, RABGAP1L, PWP1, FST, CPSF1, SREK1IP1, MDN1, GDA, ZFC3H1, ANO6, TIPRL, COX5B, EXOC6B, VMA21, ASMTL, ATP6V0A2, OCIAD1, HSPA1L, HK2, LRG1, WDR12, COTL1, PTDSS2, ARMCX1, BDH1, OCRL, AKNA, MADD, CRAT, APLP2, CASP1, EIF1B, NAA50, MICAL2, MED25, DNAH9, KIRREL1, RBM15B, ITGAV, TUBG2, NPLOC4, MRPS22, OSBPL6, SCRN1, STXBP4, SLC44A1, COPS7B, ATF6, FLOT1, BLOC1S3, RHBDD1, RPL10, EIF2B2, GANAB, RIC8B, FAT4, PPP2R2D, MRPS9, SGCB, SDCBP, TCEA1, CKMT1A, CEP55, MASP1, SUSD6, PDZRN3, RAB5IF, PRKCSH, PLEKHA4, SYNE3, PARP9, THY1, NDRG2, DNAJB14, HOMER3, PTPN11, UBXN1, TMEM192, DDX50, ARHGEF5, TNFRSF10A, CYP4F22, STAU1, SIRT1, CSNK2A1, CHD8, TTC13, DDB2, HECW1, DHRS1, BOC, RAET1G, CSNK2B, RAB25, EPS8L1, GID8, HSPA12A, FKBP3, AEBP1, PCCA, DGKE, SLC27A4, ARL15, RPL27, CRIP2, GMEB2, ABCB6, SMG6, CYCS, MED20, SIGLEC15, SLC4A7, NDRG3, CLEC11A, LIPA, NUP98, NUCKS1, LRRC47, CNOT2, PPP2CB, RBM6, CDH2, SNX16, PLBD1, ZDHHC17, RYBP, MRPL16, NOL3, GATAD2B, TRIM29, ZG16B, RBM14, SEMG1, SEC11A, CTDP1, PDLIM4, IFT74, RING1, TXNL1, LXN, KCTD6, POFUT1, CUL4B, ARFGEF2, HDAC9, GPN3, RAB3B, ZNF462, MGAT4B, PHF3, GNAS, DDR2, EPN2, LSS, PLA2G4B, CDCA2, RNF123, TPST2, TRIM16, ATRIP, DENND3, KLK3, WDR33, CUX1, SRSF4, SLC7A5, TTN, SEMA7A, SOX9, KRTAP24-1, POM121, DAGLB, AAAS, LSM1, MRPS31, DPY19L1, CD47, STK24, RPL35A, YAF2, NCR3LG1, FBXW11, TREX2, NAGLU, YME1L1, PPM1F, EVPL, ECHDC1, RACGAP1, ZSWIM8, ATAD3B, UMPS, HMGB2, IRS1, FNTB, LPCAT4, RBMX, PI4KA, SEMG2, ARHGAP10, ENTPD6, ELAC2, KIF26B, PLK1, RPA2, GPAA1, TMUB2, SARNP, TRHDE, GHDC, ITPRIP, PLSCR1, SMURF2, HBB, WDR6, ING2, XPO7, BAG5, SLC38A10, CCDC86, TNNC2, MMP2, RPL36, POLR2A, ADA, INTS4, PRPF3, EPPK1, CPSF2, ARHGAP31, MICA, CCT7, HSPD1, TGFBR3, FICD, TRIP6, ATP6AP2, ITIH4, SAMD1, SGCE, RABEP2, AKR1B10, POLR2M, STAT6, CRTC1, MGAT2, FDPS, RTN2, RAP1A, VASN, ROBO1, RIPOR1, FLI1, CCDC8, MECP2, DICER1, PRPF31, DVL3, FAP, NOP58, EPS8L2, IFI16, CNOT6L, EDEM2, CD248, MCU, FOXK2, PRKACB, ZCCHC8, L1CAM, ITCH, MAP2, SEL1L3, SRSF5, MAPT, ERBIN, DYNC1I2, SERPINF2, GCSH, MBD3, MPZL1, SNX12, STAT3, P3H2, TMEM200B, ZNF668, TBL1X, TIMELESS, DERL1, VAV2, ATE1, ACP2, MEMO1, FERMT1, SERPINA3, ZNF768, LPAR1, PPM1A, GRAMD2B, DOCK1, QSOX1, CUL4A, FKBP10, AP5M1, PDRG1, DCAF8, UBE2L6, KRTAP19-5, UGCG, TRMT112, ACP3, EIF2AK4, RTCA, ZNFX1, TMED9, ITGA1, CREBBP, LMO7, ABI1, POLR2D, FCHSD1, MARK3, SNX33, TBCA, ANXA11, EXOC1, TIMM8B, PPID, COPS3, RTN1, CLPB, HSDL2, TMEM237, UFD1, LRRC15, FBXO11, NAMPT, CANT1, ELP2, DYNLRB2, ARFGEF3, SFXN3, PDCD5, NCOR2, STK10, NEDD4L, CNOT11, REEP6, GET3, NELFB, SRSF9, FBXL19, LAMTOR5, MAP3K4, SRR, FAM241A, IFITM3, RBM7, HSPG2, EPB41L5, STAT2, HTN1, SLC12A9, IL17RA, APC, UBR1, DDA1, BRD4, RBMXL1, HERC1, NCK1, RALA, HINT1, PYM1, TBCD, TRIM22, FBRS, RCN2, GFUS, CNNM1, L3HYPDH, NRXN2, DNAJB11, KLK10, UBE3A, OTUB1, MESD, NIF3L1, ZNF281, MTHFR, CHP1, AARS2, SEPHS1, ZER1, DAG1, MSMO1, PLXND1, B3GLCT, GOLT1B, TUT7, CHCHD2, WWC3, AMPD2, METTL13, PCDH1, CSTF1, DERL2, FAS, CTSG, COL9A3, MYO9A, ALG9, TNIP2, PSD3, MBNL1, ANKRD13A, CHLSN, AQR, A2ML1, C1R, CLIC3, PATZ1, TPM1, ANO10, GIT1, RNF130, STX12, DAB2, RBBP6, NCKIPSD, SBSN, ANKS3, CAV1, LMTK2, TMEM9, ASAP3, SYNJ2BP, QKI, TASOR, SECISBP2L, CUL3, LOC102724197, CAB39, PPFIBP2, SLMAP, HNRNPR, RNMT, WDHD1, PPP2R1A, ATP5PB, PSMG1, MICALL1, KPNA1, SIKE1, PPP4C, AK2, FNIP1, IQSEC1, MICOS13, FAM234A, RRP12, TSC2, PIEZO1, S100A7A, ITPR3, NECTIN2, RNF111, RAE1, SNX27, HOXD10, CDK8, NDUFA5, HEATR1, CPXM2, MCCC1, COX5A, SAV1, TIGAR, MYEF2, ANXA1, TBC1D7, GPR180, AKAP8, NELFCD, ZNF185, WWP2, GNL1, INTS14, CA1, EP300, CRYBG3, TSC22D1, PACC1, PLA2G4E, PI4K2B, TBC1D8B, MCMBP, SH3GL2, SH3BGRL, RPL32, USH2A, SLC25A24, NDUFS2, FARP1, CNNM3, GNPTAB, MRPS18A, CSTB, TRMT1L, CFB, RUFY2, RBM12B, PNN, H2BC18, PAM, LCOR, BTRC, RAB11FIP1, SCAPER, RIGI, TCP1, WDR48, KLF3, APRT, FGFR1, RPUSD2, CADM4, BPNT2, RHOT1, HSPA13, GRAMD1C, IRAK1, POF1B, ACP7, BTF3L4, SREK1, STX4, MYH4, CTSC, NCAPD2, CUL9, HDAC4, ENDOD1, PYCARD, MED13, FOXK1, BAG3, ACSL1, VAMP2, AP5Z1, NMNAT1, DST, HMGCR, ST3GAL1, SACM1L, SLC43A1, SET, SEC61A1, CLCN7, MYH6, SLC27A3, FRYL, PUS7, OSBPL5, RBMS1, CMPK1, MPO, PPL, ARHGEF7, VTI1B, CHMP4B, AGAP3, MGRN1, IDI1, DCPH1, ALDH3A1, CNTNAP1, ATG7, ABHD4, DEK, MLX, VPS13C, MYH1, RDH14, MOV10, NCK2, HNRNPUL2, CEP290, COG2, TBCE, PGM2, FAHD2A, CSNK2A3, THUMPD1, GSTM1, LGALS9B, DOCK5, NOL6, NAE1, DDX23, POLR2B, SAMD9, CCNK, NECTIN3, HLA-E, ATG2A, TNPO3, PDHX, WNT5A, CCDC57, FAM168B, NR3C1, REEP4, C3, TRIP4, SIRPA, GPBP1L1, PHF14, GABARAPL2, TMEM87A, NPC2, USP12, SEC23A, TMEM59, TTC39B, CRABP2, INTS2, SYNPO, APOD, LAD1, UAP1L1, PSMD10, ERBB2, VPS28, APOL2, ACOX1, FAM171A2, RBM15, SPR, MED4, FAM3C, SYNPO2, AHCTF1, MOCS3, C1QC, QSOX2, PGAM1, MDFIC, LCP1, PRKD2, DCAKD, ABR, ECE1, PIGT, RAB21, CYP51A1, INTS5, NUMBL, SERPINB7, MAP1LC3B, GK, ZC3HC1, LYPLA2, SCNN1A, RRP1B, JUND, ANXA2R, MRPS18B, CLPX, MRPS35, ITPR1, SEZ6L2, PPP2R2A, PDGFRA, MEF2D, COL3A1, POLR2G, VTI1A, REXO2, PPA2, ZNF512, HMGA2, SMS, MEAK7, ARHGEF40, GIPC1, PLPP3, ACP1, ANTXR1, RAB34, TMED5, XRN2, ARMC8, RPA1, DDAH2, TM9SF4, GATAD1, NDUFA11, GATD3, RAB8B, ARHGEF1, PCDHGC5, R3HDM1, SLC9D1, RRAGC, MRPS34, ZBTB7A, SZT2, FURIN, TXNDC17, YPEL5, ITPA, SCAF8, MTREX, POLR2K, PTK2B, GPHRA, RPL18A, SLU7, EEF1A1, HAL, UBL4A, DHX38, FAM114A2, PTPRK, CNOT10, EHD1, TMEM106C, ACSS2, PLG, DECR2, KLF4, GPC1, DOP1B, CAND2, CDH13, KLK9, VPS52, GKAP1, FGA, SEC31A, USP8, ATP9A, NT5C3A, SYNJ1, APBB2, ATAD3A, LYN, POLR2F, ABRAXAS2, MTA1, ZFP36, PI4K2A, ATP2B4, LPP, RHBDF1, PRRC2A, PPP2R1B, SIPA1L3, HSD17B11, RBMXL2, PPIL3, COX7A2, H1-10, HBG1, ARHGEF6, SEPTIN4, IL36RN, VPS50, FNTA, GYPC, PLPPR3, SEC23B, CP, STUB1, TIMM13, LMNB1, PPP4R3B, RAB11FIP5, TRIM26, PSME4, SUZ12, MOCS2, MAP3K20, HECW2, GRPEL1, GALE, NUP37, IL1RN, UBLCP1, LTBP1, EPS15, NCAPD3, RUNX3, ADCY6, PARP14, PCDHB8, NT5E, BSDC1, VIPAS39, HSPB6, PDCL3, CPSF3, KIF1A, NKTR, HUWE1, PM20D2, ALCAM, HERC4, DCHS1, NECAP2, SEC24A, IQSEC2, ARHGAP29, DPP4, A2M, TBC1D2, CHCHD4, STAU2, TSPYL4, RIOK3, GOLM2, APOB, TBCC, AK1, ULBP3, PDCD4, TBL1XR1, HAX1, CKM, PPIL1, NUDCD3, FTSJ3, THAP11, GTF2E2, SAMD4A, SNX2, TAX1BP3, ELMO1, B4GALNT1, FAH, PIK3C3, BCAR1, PFAS, BST2, LIG3, EVA1B, MED1, MTCH2, USE1, NEK7, SLC35E1, ACY1, KDSR, ABHD5, ERCC6, SLC16A2, CST6, CCT6A, KIF23, TMEM131, MET, PRRC2B, SLC12A7, COPS5, ISYNA1, FGB, MMUT, FLOT2, PLXNB2, TCAF1, TRAF3, PSME1, EXOSC10, RBM25, TRAF5, TBX5, PLPBP, JAK1, STAG2, PHRF1, FAM3A, NAV2, PPHLN1, CREG1, TUBA3E, CNOT1, MROH1, MZT2B, RMND5A, SH3GLB2, MRPS25, ZNF276, PHPT1, ITPR2, TNFRSF10B, FADS3, GPS1, SACK1H, THEM6, AZGP1, TMED1, SGPL1, MPST, TMEM128, FBXO2, SMR3B, GNPDA2, HP1BP3, MAP7D1, SIL1, ACIN1, MYBBP1A, RAB30, PAF1, CD58, TSC1, C5orf15, S100A11, CCT3, NHSL3, RPS6KA1, GUSB, NCAPH, PCBD2, GNA13, C1QBP, MYH7B, IL36G, JPT1, ETNPPL, REEP5, RTF1, PTPRF, MED23, RAF1, KNG1, IDE, METAP2, UCHL1, SFRP1, ARFIP2, APOA1, IFIT5, PEAK1, SEC24B, ATG9A, TXNDC11, ZZEF1, BRCC3, PGAM5, IRF2BP2, EPHA2, MAP4K4, PC, MAN2A1, DPP9, ZMPSTE24, SLC12A2, MACO1, LAPTM4A, BAG2, CDK5RAP3, GTF2F1, DAD1, OXR1, BTG3, PTBP1, YWHAE, LYAR, TBC1D9B, MAEA, CHORDC1, SDR9C7, ROBO2, PSEN1, MYH3, HGH1, C1orf198, UBFD1, ASS1, UGGT2, BEST2, BICD2, IPO11, TSR1, TTI2, MBLAC2, NUSAP1, AFF4, GJA1, SLC38A2, BRI3BP, GLI2, LDB3, PTK7, PRKACA, PRPS2, SPATS2L, SPRYD7, LSM3, SP100, USP7, UBR2, SECTM1, RAB4A, OASL, MINK1, GLT8D1, DNAJC8, MRPL50, UBA5, LAMTOR1, ITM2C, NEU2, CCDC22, SPC24, THTPA, UBE3C, HLA-B, CCDC93, LRWD1, RMP64, MRPS26, YIPF2, CST4, RNF114, ARHGAP1, POP1, TTC39C, FRMD4A, MICB, VPS4B, DPH2, CTBP1, DENND4C, RNF149, CLPTM1L, FZD8, DCAF1, SNX3, MRPS17, PNPLA6, BLTP1, JCHAIN, PIP4P2, RNF41, NT5C2, CPD, IFNGR1, STIM1, PLA2G4D, SELENON, CDKAL1, SLC4A2, AKAP9, PSME3IP1, AP2M1, TMEM184B, SRSF10, BAG6, LAS1L, CNOT7, LRP6, HINT2, EED, PVR, PHACTR4, PPIF, NENF, LOXL2, C2CD2, ARF5, GHITM, H4C1, ZNF787, NDUFAF2, HNRNPU, GABARAPL1, GTF2H1, GDI2, MRPL9, FGFR1OP2, CNNM2, ACTN3, NCAPG, RPL36AL, MIPEP, ANTXR2, SLC9A1, TMEM115, TFPT, RTN4, SMARCA5, BOP1, NUP50, MAB21L4, SLTM, POLR2L, RALY, MKRN2, SH3BP1, SUN1, CNOT3, CRK, ELOC, NHERF1, CEP170, NEFH, SDF2, SORBS1, TBC1D5, SNRPB2, MRTFA, NKAP, SNW1, HTT, LRFN3, NCOR1, RHCG, PKD2, MVD, VPS37C, MRPS15, SDF2L1, SCPEP1, COPG2, MFF, UBAC2, SP3, RANBP10, TCF20, APBA2, ANXA3, FAM241B, UNC119B, JCAD, PSMD11, RAB6A, SRRT, RABAC1, DIS3, BUB1B, UBR5, WLS, ATP6V1E1, IL6ST, LETM1, PFDN2, SNX6, IL36A, TNPO2, FAR1, TOMM40, MTA2, SLC44A2, CALML3, PKP3, EIF2AK3, DHX35, ABHD6, CFDP1, GNA11, POLA2, CDK2AP1
